Source: Rummagene, which extracts columns of genes from supplementary tables. Genes are given as human symbols even where the study used another organism, and not in the table's order.

Genes (560): AEBP1, AEBP2, AFF1, AFF4, AHCTF1, AHR, AHRR, ANKZF1, ARID1A, ARID1B, ARID4B, ARID5A, ARID5B, ARNT, ASH2L, ATF1, ATF2, ATF3, ATF4, ATF5, ATF6, ATF6B, ATOH8, ATRX, BACH1, BBX, BCL11A, BCL3, BCL6, BCLAF1, BHLHE40, BHLHE41, BMAL2, BOLA1, BOLA3, BPTF, BRCA1, CAMTA1, CARHSP1, CBFB, CDC5L, CEBPB, CEBPD, CEBPG, CEBPZ, CENPT, CHAMP1, CIZ1, CNOT4, CREB1, CREB3, CREB3L1, CREB3L2, CREB5, CREBBP, CREBL2, CREBZF, CREM, CSRNP1, CSRNP2, CTCF, CUX1, CXXC1, DDB2, DDIT3, DEAF1, DMAP1, DMTF1, DNAAF9, DNAJC1, DNAJC2, DNAJC21, DNMT1, DPF2, DPF3, DR1, DRAP1, E2F3, E2F7, E4F1, EGR1, EHF, ELF1, ELF2, ELF4, ELK1, ELK3, ELK4, ENO1, EPAS1, ERF, ESRRA, ETS1, ETS2, ETV1, ETV3, ETV4, ETV5, ETV6, FLI1, FOS, FOSB, FOSL1, FOSL2, FOXD1, FOXF1, FOXG1, FOXJ3, FOXK1, FOXK2, FOXN3, FOXO1, FOXO3, FOXP1, FOXP4, FUBP1, FUBP3, GABPA, GABPB1, GATA4, GATAD1, GATAD2A, GATAD2B, GLI4, GLIS2, GLIS3, GON4L, GTF2I, GTF3A, GZF1, HBP1, HES1, HHEX, HIC1, HIF1A, HLTF, HLX, HMG20A, HMG20B, HMGA1, HMGA2, HMGXB3, HMGXB4, HOMEZ, HOXA4, HOXA5, HOXB2, HOXB4, HOXB6, HOXB7, HSF1, HSF2, ID1, ID2, ID3, IFI16, IRF1, IRF2, IRF3, IRF9, JARID2, JAZF1, JDP2, JUN, JUNB, JUND, KAT6A, KAT6B, KAT7, KAT8, KCMF1, KDM2A, KDM5A, KDM5B, KDM5C, KHSRP, KLF10, KLF13, KLF16, KLF2, KLF3, KLF5, KLF6, KLF7, KLF9, KMT2A, KMT2E, KRABD5, L3MBTL2, L3MBTL3, LRRFIP1, LRRFIP2, LYAR, MAF1, MAFF, MAFG, MAFK, MATR3, MAX, MAZ, MBD1, MBD2, MBD3, MBD4, MBD5, MBD6, MECP2, MEF2A, MEF2B, MEF2C, MEF2D, MEIS1, MEIS2, MGA, MIDEAS, MIER1, MLLT1, MLLT11, MLX, MNT, MSC, MTA1, MTA2, MTA3, MXD1, MXD4, MXI1, MYC, MYNN, MYRF, MYSM1, NCOA3, NCOA4, NCOA5, NCOA7, NCOR1, NCOR2, NFAT5, NFATC3, NFATC4, NFE2L1, NFE2L2, NFE2L3, NFIB, NFIC, NFIL3, NFIX, NFKB1, NFKB2, NFKBIA, NFKBIB, NFKBIE, NFKBIL1, NFKBIZ, NFX1, NFYA, NFYB, NFYC, NOC3L, NOC4L, NONO, NPAS2, NR1D2, NR1H2, NR1H3, NR2C1, NR2C2, NR2F2, NR2F6, NR3C1, OSR1, PARP1, PATZ1, PAWR, PAXBP1, PBRM1, PBX1, PBX2, PCBP1, PCBP2, PCBP4, PHB1, PHB2, PHF20, PHF5A, PHTF1, PHTF2, PKNOX1, PLAGL1, PLAGL2, PLEK, POGZ, POU2F2, PPARD, PRDM1, PRDM2, PRDM8, PREB, PRRX1, PSPC1, PURA, RARA, RARG, RBM22, RBPJ, RCOR1, RCOR3, RELA, RELB, RERE, REST, RFX5, RFX8, RFXANK, RREB1, RUNX1, RUNX2, RXRA, RXRB, SATB2, SFPQ, SIM2, SIX5, SKIL, SLC30A9, SMAD1, SMAD2, SMAD3, SMAD4, SMAD5, SMARCA1, SMARCA2, SMARCA4, SMARCA5, SMARCAD1, SMARCAL1, SMARCB1, SMARCC1, SMARCC2, SMARCD1, SMARCD2, SMARCD3, SMARCE1, SNAI1, SNAI2, SOX12, SOX17, SOX4, SOX9, SP1, SP100, SP110, SP140L, SP3, SREBF1, SREBF2, SRF, SSRP1, STAT1, STAT2, STAT3, STAT6, TAF1, TAX1BP1, TAX1BP3, TBP, TBPL1, TBX19, TBX3, TCF12, TCF21, TCF25, TCF3, TCF4, TCF7L2, TCFL5, TEAD1, TEAD2, TEAD3, TEAD4, TERF1, TERF2, TET2, TFAM, TFB1M, TFB2M, TFDP1, TFDP2, TFE3, TGIF1, THAP1, THAP11, THAP2, THAP4, THAP5, THAP6, THAP7, THRA, TOX2, TOX4, TP53, TRPS1, TSC22D1, TSC22D2, TSC22D3, TSC22D4, TSHZ3, TUT4, TUT7, TWIST1, TWIST2, UBP1, UBTF, UNK, UNKL, USF1, USF2, VEZF1, WIZ, XBP1, YBX1, YBX3, YEATS2, YEATS4, YY1, ZBED5, ZBTB1, ZBTB11, ZBTB17, ZBTB20, ZBTB25, ZBTB33, ZBTB35, ZBTB38, ZBTB4, ZBTB40, ZBTB6, ZBTB7A, ZC3H12A, ZC3H13, ZC3H14, ZC3H15, ZC3H18, ZC3H4, ZC3H7A, ZC3H7B, ZEB1, ZEB2, ZFHX4, ZFP36L1, ZFP36L2, ZFP64, ZGPAT, ZHX3, ZKSCAN1, ZKSCAN5, ZKSCAN8, ZMAT2, ZMAT3, ZMAT5, ZNF106, ZNF117, ZNF121, ZNF134, ZNF142, ZNF143, ZNF146, ZNF195, ZNF197, ZNF20, ZNF205, ZNF207, ZNF219, ZNF22, ZNF226, ZNF234, ZNF24, ZNF254, ZNF263, ZNF264, ZNF267, ZNF268, ZNF274, ZNF277, ZNF280D, ZNF281, ZNF282, ZNF3, ZNF302, ZNF317, ZNF32, ZNF326, ZNF33A, ZNF33B, ZNF346, ZNF358, ZNF362, ZNF384, ZNF394, ZNF410, ZNF414, ZNF426, ZNF428, ZNF431, ZNF436, ZNF444, ZNF451, ZNF460, ZNF503, ZNF506, ZNF507, ZNF511, ZNF512, ZNF518B, ZNF524, ZNF547, ZNF548, ZNF561, ZNF562, ZNF574, ZNF576, ZNF579, ZNF580, ZNF581, ZNF585A, ZNF587, ZNF592, ZNF593, ZNF609, ZNF622, ZNF627, ZNF629, ZNF639, ZNF644, ZNF646, ZNF655, ZNF664, ZNF668, ZNF672, ZNF697, ZNF703, ZNF706, ZNF71, ZNF718, ZNF721, ZNF740, ZNF75A, ZNF770, ZNF771, ZNF776, ZNF787, ZNF791, ZNF800, ZNF827, ZNF83, ZNF875, ZNF880, ZNFX1, ZSCAN9, ZZZ3
Column: 41598_2018_30702_MOESM3_ESM.xlsx-FGF2-ADNP
Caption: Suppl Table 2-Transcription factor clusters FGF2 & IL1

Genes (552): AEBP1, AEBP2, AFF1, AFF4, AHCTF1, AHR, AHRR, ANKZF1, ARID1A, ARID1B, ARID4B, ARID5A, ARID5B, ARNT, ASH2L, ATF1, ATF2, ATF3, ATF4, ATF5, ATF6, ATF6B, ATF7, ATRX, BACH1, BBX, BCL11A, BCL3, BCL6, BCLAF1, BHLHE40, BHLHE41, BMAL2, BNC1, BNC2, BOLA1, BOLA3, BPTF, CAMTA1, CARHSP1, CBFB, CDC5L, CEBPB, CEBPD, CEBPG, CEBPZ, CENPT, CHAMP1, CIZ1, CNOT4, CREB1, CREB3, CREB3L1, CREB3L2, CREB5, CREBBP, CREBL2, CREBZF, CREM, CSRNP1, CSRNP2, CTCF, CUX1, CXXC1, DDB2, DDIT3, DEAF1, DMAP1, DMTF1, DNAAF9, DNAJC1, DNAJC2, DNAJC21, DNMT1, DPF2, DR1, DRAP1, E2F3, E2F7, E4F1, EGR1, EHF, ELF1, ELF2, ELF4, ELK1, ELK3, ELK4, ENO1, EPAS1, ERF, ESRRA, ETS1, ETS2, ETV1, ETV3, ETV4, ETV5, ETV6, FLI1, FOS, FOSB, FOSL1, FOSL2, FOXC2, FOXD1, FOXF1, FOXG1, FOXJ3, FOXK1, FOXK2, FOXN3, FOXO1, FOXO3, FOXP1, FOXP4, FUBP1, FUBP3, GABPA, GABPB1, GATA4, GATAD1, GATAD2A, GATAD2B, GLIS2, GLIS3, GON4L, GTF2I, GTF3A, HBP1, HES1, HHEX, HIC1, HIF1A, HIVEP2, HLTF, HLX, HMG20A, HMG20B, HMGA1, HMGA2, HMGXB3, HMGXB4, HOMEZ, HOXA4, HOXA5, HOXB2, HOXB4, HOXB6, HOXB7, HSF1, HSF2, ID1, ID2, ID3, IFI16, IRF1, IRF2, IRF3, IRF9, JARID2, JAZF1, JDP2, JUN, JUNB, JUND, KAT6A, KAT7, KAT8, KCMF1, KDM2A, KDM5A, KDM5B, KDM5C, KHSRP, KLF10, KLF13, KLF16, KLF2, KLF3, KLF5, KLF6, KLF7, KLF9, KMT2A, KMT2E, KRABD5, L3MBTL3, LRRFIP1, LRRFIP2, LYAR, MAF1, MAFF, MAFG, MAFK, MATR3, MAX, MAZ, MBD1, MBD2, MBD3, MBD4, MBD5, MBD6, MECP2, MEF2A, MEF2B, MEF2C, MEF2D, MEIS1, MEIS2, MGA, MIDEAS, MIER1, MLLT1, MLLT11, MLX, MLXIP, MNT, MSC, MSX1, MTA1, MTA2, MTA3, MXD1, MXD4, MXI1, MYC, MYNN, MYRF, MYSM1, NCOA3, NCOA4, NCOA5, NCOA7, NCOR1, NCOR2, NFAT5, NFATC1, NFATC4, NFE2L1, NFE2L2, NFE2L3, NFIB, NFIC, NFIL3, NFIX, NFKB1, NFKB2, NFKBIA, NFKBIB, NFKBIE, NFKBIL1, NFKBIZ, NFX1, NFYA, NFYB, NFYC, NKX3-1, NOC3L, NOC4L, NONO, NPAS2, NR1D1, NR1D2, NR1H2, NR2C1, NR2C2, NR2F2, NR2F6, NR3C1, OSR1, PARP1, PARP12, PAWR, PAXBP1, PBRM1, PBX1, PBX2, PCBP1, PCBP2, PCBP4, PHB1, PHB2, PHF20, PHF5A, PHTF1, PHTF2, PKNOX1, PLAGL1, POGZ, POU2F2, PRDM1, PRDM2, PRDM8, PREB, PRRX1, PSPC1, PURA, RARA, RBM22, RBPJ, RCOR1, RCOR3, RELA, RELB, RERE, REST, RFX5, RFX8, RFXANK, RORA, RREB1, RUNX1, RUNX2, RXRA, RXRB, SATB2, SFPQ, SIM2, SIX5, SKIL, SLC30A9, SMAD1, SMAD2, SMAD3, SMAD4, SMAD5, SMARCA1, SMARCA2, SMARCA4, SMARCA5, SMARCAD1, SMARCAL1, SMARCB1, SMARCC1, SMARCC2, SMARCD1, SMARCD2, SMARCD3, SMARCE1, SNAI1, SNAI2, SOX12, SOX17, SOX4, SOX9, SP100, SP110, SP140L, SP3, SREBF1, SREBF2, SRF, SSRP1, STAT1, STAT2, STAT3, STAT6, TAF1, TAX1BP1, TAX1BP3, TBP, TBPL1, TBX19, TBX3, TCF12, TCF21, TCF25, TCF3, TCF4, TCF7L2, TCFL5, TEAD1, TEAD2, TEAD3, TEAD4, TERF1, TERF2, TET2, TFAM, TFB1M, TFB2M, TFDP1, TFDP2, TFE3, TGIF1, THAP1, THAP11, THAP2, THAP3, THAP4, THAP5, THAP6, THAP7, THRA, TOE1, TOX2, TOX4, TP53, TRPS1, TSC22D1, TSC22D2, TSC22D3, TSC22D4, TUT4, TUT7, TWIST1, TWIST2, UBP1, UBTF, UNK, UNKL, USF1, USF2, VEZF1, WIZ, XBP1, YBX1, YBX3, YEATS2, YEATS4, YY1, ZBED5, ZBTB1, ZBTB11, ZBTB17, ZBTB20, ZBTB25, ZBTB33, ZBTB35, ZBTB38, ZBTB4, ZBTB45, ZBTB6, ZBTB7A, ZC3H12A, ZC3H13, ZC3H14, ZC3H15, ZC3H18, ZC3H4, ZC3H7A, ZC3H7B, ZEB1, ZEB2, ZFHX4, ZFP36L1, ZFP36L2, ZFP64, ZGPAT, ZHX3, ZKSCAN1, ZKSCAN8, ZMAT2, ZMAT3, ZMAT5, ZNF106, ZNF117, ZNF12, ZNF121, ZNF134, ZNF140, ZNF143, ZNF146, ZNF195, ZNF197, ZNF20, ZNF207, ZNF219, ZNF22, ZNF226, ZNF234, ZNF24, ZNF254, ZNF260, ZNF263, ZNF264, ZNF267, ZNF268, ZNF274, ZNF277, ZNF280D, ZNF281, ZNF282, ZNF3, ZNF302, ZNF316, ZNF317, ZNF32, ZNF326, ZNF33A, ZNF346, ZNF358, ZNF362, ZNF384, ZNF410, ZNF414, ZNF426, ZNF428, ZNF436, ZNF444, ZNF451, ZNF460, ZNF503, ZNF506, ZNF511, ZNF512, ZNF518B, ZNF547, ZNF561, ZNF576, ZNF579, ZNF580, ZNF581, ZNF585A, ZNF587, ZNF592, ZNF593, ZNF622, ZNF626, ZNF627, ZNF629, ZNF639, ZNF644, ZNF646, ZNF655, ZNF664, ZNF668, ZNF672, ZNF697, ZNF703, ZNF706, ZNF71, ZNF718, ZNF721, ZNF740, ZNF75A, ZNF768, ZNF770, ZNF771, ZNF776, ZNF787, ZNF791, ZNF800, ZNF83, ZNF841, ZNF875, ZNF880, ZNFX1, ZSCAN9, ZZZ3
Column: 41598_2018_30702_MOESM3_ESM.xlsx-IL1beta-ADNP
Caption: Suppl Table 2-Transcription factor clusters FGF2 & IL1

Genes (37): CREB1, EGR1, ELF1, ELF2, ELF4, ELK1, ELK4, ETS1, ETS2, FOXP1, GABPA, GABPB1, GTF2I, HIC1, IRF1, IRF2, IRF7, MAZ, MEIS1, NFKB1, NFYA, NFYB, NFYC, NRF1, PATZ1, RELA, RFX1, RUNX1, RUNX2, SP1, SPI1, SREBF1, SREBF2, TBP, TFDP1, YY1, ZNF143
Column: 41598_2018_30702_MOESM4_ESM.xlsx-tf_prom-TF; 41598_2018_30702_MOESM4_ESM.xlsx-tf_gene-TF
Caption: Suppl Table 3A-MARA clusters FGF2

Genes (15): CREB1, FOXP1, GTF2I, HIC1, IRF7, MAZ, NRF1, PATZ1, RFX1, SP1, SPI1, TBP, TFDP1, YY1, ZNF143
Column: 41598_2018_30702_MOESM4_ESM.xlsx-tf_prom-Motif; 41598_2018_30702_MOESM4_ESM.xlsx-tf_gene-Motif
Caption: Suppl Table 3A-MARA clusters FGF2

Genes (2420): AAGAB, AARSD1, AASDHPPT, AATF, ABCA1, ABCA6, ABCE1, ABCF2, ABCF3, ABHD12, ABHD17A, ABHD5, ABI2, ABI3BP, ABLIM3, ABRAXAS1, ACAD9, ACAP2, ACAT1, ACAT2, ACBD3, ACIN1, ACKR3, ACLY, ACO1, ACOT13, ACOX1, ACP1, ACTA2, ACTN1, ACTR10, ACTR1A, ACTR2, ACTR3, ADAM10, ADAM17, ADAM19, ADAM9, ADAR, ADAT3, ADGRL4, ADIPOR1, ADRM1, AFMID, AGGF1, AGPS, AHSA1, AIMP1, AK1, AK3, AK5, AKAP12, AKIRIN1, ALAS1, ALCAM, ALDH18A1, ALDOA, ALG13, ALG2, ALG8, ALYREF, AMD1, AMPD3, AMZ2, ANAPC10, ANAPC11, ANAPC13, ANAPC16, ANKRD13A, ANP32B, ANPEP, ANTXR1, ANXA11, ANXA2, ANXA5, ANXA6, ANXA7, AP1B1, AP1M1, AP1S1, AP2A1, AP2A2, AP2B1, AP2M1, AP3B1, AP3D1, AP3S2, AP5M1, AP5Z1, APBB1, APBB2, APH1A, API5, APLP2, APOL6, APOO, APOOL, APP, APPL1, AQR, ARAF, ARCN1, ARF1, ARF3, ARF4, ARF6, ARFGAP1, ARFGAP3, ARGLU1, ARHGAP1, ARHGAP24, ARHGAP31, ARHGDIA, ARHGDIB, ARID4B, ARIH1, ARL1, ARL16, ARL2BP, ARL3, ARL5B, ARL6IP1, ARL6IP4, ARL8B, ARLN, ARMC7, ARMCX1, ARMCX3, ARPC1A, ARPC2, ARPC3, ARPC4, ARPC5, ARPIN-AP3S2, ARPP19, ARRDC3, ARV1, ASB6, ASB8, ASCC2, ASCC3, ASNSD1, ASPH, ATAD1, ATF2, ATF3, ATG12, ATG3, ATG7, ATL3, ATP10D, ATP11B, ATP13A2, ATP13A3, ATP1A1, ATP2A2, ATP2B4, ATP2C1, ATP5F1B, ATP5F1C, ATP5F1D, ATP5PB, ATP5PD, ATP5PF, ATP6AP1, ATP6AP2, ATP6V0C, ATP6V0D1, ATP6V0E1, ATP6V1A, ATP6V1B2, ATP6V1C1, ATP6V1D, ATP6V1F, ATP6V1G1, ATP6V1H, ATP8B2, ATPAF2, ATXN7L3B, AUP1, AURKAIP1, AVL9, AZI2, B2M, B4GALT2, BABAM2, BACC1, BANF1, BASP1, BAX, BBS7, BCAP29, BCAP31, BCAS2, BCAT1, BCL10, BCL2A1, BCL3, BCL7C, BCLAF1, BCS1L, BDH2, BECN1, BET1, BET1L, BFAR, BID, BIRC2, BLCAP, BLOC1S1, BLOC1S2, BLOC1S6, BLVRA, BMERB1, BMPR2, BMS1, BNIP1, BNIP2, BNIP3L, BOD1L1, BORCS8, BORCS8-MEF2B, BPNT2, BRK1, BSCL2, BSG, BTBD2, BTF3, BTG1, BTN3A1, BUB3, BUD23, BUD31, BZW1, C11orf24, C11orf58, C12orf57, C12orf75, C14orf119, C18orf32, C1GALT1C1, C1QA, C1R, C1orf122, C1orf52, C5AR1, C6orf62, C6orf89, C8orf82, CAAP1, CAB39, CACYBP, CALB2, CALCOCO2, CALD1, CALM1, CALM2, CALM3, CALR, CALU, CAMK2N1, CAMTA1, CANT1, CANX, CAP1, CAPG, CAPN2, CAPNS1, CAPRIN1, CAPZA1, CAPZA2, CAPZB, CARD6, CASP7, CAT, CAV1, CAV2, CBR1, CBX3, CCDC107, CCDC127, CCDC47, CCDC50, CCDC59, CCDC90B, CCDC92, CCDC9B, CCL2, CCL20, CCL7, CCL8, CCNC, CCND1, CCNDBP1, CCNG1, CCNH, CCNK, CCNL2, CCPG1, CCT2, CCT3, CCT5, CCT6A, CCT7, CCT8, CD164, CD248, CD274, CD44, CD46, CD47, CD59, CD63, CD68, CD81, CDC123, CDC16, CDC23, CDC37L1, CDC42, CDC42EP1, CDC42EP3, CDC42EP5, CDC50A, CDC5L, CDCP1, CDH11, CDH2, CDK17, CDK2AP1, CDK5, CDK5RAP1, CDK6, CDK7, CDKN1A, CDV3, CEBPZ, CEMIP, CENPA, CENPT, CEP170, CERCAM, CFAP20, CFAP298, CFAP36, CFAP97, CFH, CFL1, CFLAR, CGGBP1, CHCHD7, CHD1L, CHI3L1, CHID1, CHMP2A, CHMP2B, CHMP3, CHMP4B, CHPF, CHPF2, CHRAC1, CIB1, CIBAR1, CISD1, CISD2, CLCN3, CLDN12, CLDND1, CLIC1, CLIC4, CLINT1, CLIP2, CLN5, CLPP, CLPTM1, CLPTM1L, CLTA, CLTC, CLU, CMAS, CMPK1, CMTM6, CMTR1, CNBP, CNN2, CNN3, CNOT1, CNOT4, CNOT7, CNPY3, CNTNAP1, COA1, COG3, COG4, COG6, COL3A1, COL4A1, COL4A2, COL5A1, COL6A1, COL6A2, COLEC12, COMMD2, COMMD3, COMMD8, COMT, COPA, COPB1, COPB2, COPE, COPS2, COPS4, COPS6, COPS7A, COPS8, COPZ1, COQ10B, COQ6, COQ9, CORO1C, COX17, COX18, COX20, COX4I1, COXFA4L3, CPD, CPNE1, CPOX, CPSF7, CPTP, CRABP2, CRAT, CREB3, CREB3L1, CREBL2, CRIM1, CRIP2, CRIPT, CRTC3, CRYAB, CRYZL1, CS, CSDE1, CSE1L, CSF1, CSK, CSNK1A1, CSNK1D, CSNK1G3, CSNK2A1, CSNK2B, CSRP1, CSTA, CSTF1, CTBP1, CTDNEP1, CTDSP1, CTF1, CTNNA1, CTNNAL1, CTNNB1, CTNNBIP1, CTNNBL1, CTNND1, CTSA, CTSB, CTSK, CTSS, CTSZ, CTTN, CTXN1, CUEDC2, CUL1, CUL3, CUL4B, CWC15, CWC22, CXCL1, CXCL12, CXCL3, CXCL5, CXCL6, CXCL8, CYB5B, CYB5D2, CYB5R1, CYB5R3, CYB5R4, CYBB, CYBRD1, CYC1, CYP51A1, CYRIB, DAB2, DACT1, DAD1, DAGLB, DAPK3, DARS1, DAZAP1, DAZAP2, DBI, DCAF13, DCAF6, DCAF8, DCBLD2, DCTN1, DCTN3, DCTN5, DCTN6, DCTPP1, DCUN1D1, DCUN1D3, DCUN1D5, DDA1, DDAH1, DDB1, DDB2, DDOST, DDX1, DDX17, DDX18, DDX19A, DDX19B, DDX21, DDX39B, DDX3X, DDX46, DDX47, DDX5, DDX50, DDX54, DDX6, DDX60L, DECR1, DEDD2, DENND2A, DENND2B, DENND5A, DENND6A, DENR, DERA, DERL1, DESI1, DESI2, DGKZ, DHDDS, DHRS3, DHX15, DHX36, DHX40, DIABLO, DIMT1, DIS3L2, DKC1, DKK3, DLC1, DLD, DLG4, DLST, DMTF1, DNAAF4, DNAJA1, DNAJA2, DNAJA3, DNAJB9, DNAJC1, DNAJC10, DNAJC11, DNAJC13, DNAJC19, DNAJC21, DNAJC24, DNAJC3, DNAJC30, DNAJC4, DNAJC7, DNAJC8, DNASE2, DNM1L, DNMT1, DNPH1, DNTTIP1, DPCD, DPF2, DPH3, DPM1, DPP4, DPP8, DPP9, DPY19L4, DPY30, DPYSL2, DPYSL3, DR1, DRAM1, DRC8, DRG1, DSTN, DTX3L, DYNC1I2, DYNC1LI1, DYNC1LI2, DYNLRB1, DYNLT1, DYNLT3, DYRK3, E2F7, EAF1, EAPP, EBNA1BP2, EBP, ECE1, ECH1, ECI2, EDA2R, EDC4, EDNRA, EEF1B2, EFEMP1, EFEMP2, EFNB1, EFR3A, EHBP1L1, EID1, EIF1, EIF1B, EIF2AK1, EIF2AK2, EIF2B3, EIF2S2, EIF3A, EIF3B, EIF3E, EIF3H, EIF3I, EIF3L, EIF3M, EIF4E, EIF4E2, EIF4EBP1, EIF4EBP2, EIF4G1, EIF4G2, EIF5A, ELAC1, ELL2, ELOB, ELOC, ELOF1, ELOVL5, EMC1, EMC10, EMC2, EMC4, EMC6, EMC7, EMP3, ENAH, ENC1, ENTPD4, EPB41L3, EPHB2, EPN1, EPRS1, EPS15, EPSTI1, ERBB2, ERF, ERG28, ERGIC1, ERGIC3, ERLEC1, ERLIN2, ERP29, ERP44, ERRFI1, ESD, ESYT2, ETFA, ETFB, ETFRF1, ETNK1, ETS1, ETS2, ETV5, EXOC1, EXOC4, EXOC5, EXOSC7, F2R, FAAP20, FABP3, FADD, FADS3, FAHD1, FAM114A2, FAM120B, FAM168B, FAM177A1, FAM32A, FAM3C, FAM91A1, FARSA, FARSB, FASTK, FASTKD5, FBLIM1, FBN1, FBXO22, FBXO28, FBXO32, FBXO38, FBXO9, FBXW2, FCF1, FDPS, FDX2, FEZ2, FGF7, FIBP, FIG4, FIP1L1, FKBP1A, FKBP2, FKBP7, FKBP8, FKBP9, FLI1, FLNA, FLNB, FLOT2, FN1, FNDC4, FNTA, FOSL2, FOXJ2, FOXJ3, FOXP1, FRG1, FRMD6, FSCN1, FSTL1, FTL, FTO, FTSJ1, FUBP1, FUBP3, FUT5, FXR1, FXYD5, FYTTD1, G3BP1, G3BP2, G6PC3, GAA, GABARAP, GABARAPL1, GADD45A, GADD45B, GALNT10, GALNT2, GAPDH, GAS6, GATAD2A, GBA1, GBE1, GBP1, GCC2, GCN1, GEMIN6, GET1, GFM1, GFM2, GFPT1, GFPT2, GFUS, GGA1, GGH, GGNBP2, GGPS1, GHITM, GIT2, GLB1, GLG1, GLO1, GLRX2, GLRX3, GLRX5, GLTP, GLUL, GMFB, GMPPA, GNA11, GNAI3, GNAS, GNB1, GNB4, GNG11, GNG12, GNL2, GNL3, GNPTG, GNS, GOLGA7, GOLIM4, GOLPH3, GORASP2, GOT2, GPAA1, GPATCH2L, GPATCH3, GPC1, GPR107, GPR108, GPR137B, GPS1, GPS2, GPX8, GRAMD2B, GRB2, GREM1, GRINA, GRN, GSK3A, GSKIP, GSPT1, GSS, GSTK1, GTF2B, GTF2E2, GTF2H1, GTF2H3, GTF2I, GTF3A, GTF3C1, GTF3C6, GTPBP4, GYPC, GYS1, H2AZ1, H2BC12, H3-3A, H3-3B, H4C1, H4C11, H4C12, H4C13, H4C14, H4C15, H4C16, H4C2, H4C3, H4C4, H4C5, H4C6, H4C8, H4C9, HACD1, HACD3, HADHB, HAGH, HAMP, HARS1, HAX1, HBP1, HCCS, HCFC1R1, HDAC1, HDAC2, HDAC7, HDAC9, HDLBP, HEBP2, HEG1, HERC5, HERPUD1, HEXB, HGS, HIBADH, HIF1A, HIF1AN, HIGD2A, HIKESHI, HINT1, HINT3, HK1, HLX, HM13, HMGA1, HMGB1, HMGN4, HMGXB4, HMOX2, HNRNPA0, HNRNPA2B1, HNRNPAB, HNRNPD, HNRNPDL, HNRNPF, HNRNPH1, HNRNPH2, HNRNPH3, HNRNPK, HNRNPL, HNRNPM, HNRNPU, HNRNPUL2, HOMER3, HP1BP3, HPF1, HPRT1, HPS1, HPS3, HS2ST1, HSBP1, HSD11B1L, HSD17B11, HSD17B4, HSF1, HSP90AA1, HSP90AB1, HSP90B1, HSPA13, HSPA4, HSPA5, HSPD1, HSPG2, HSPH1, HTRA1, HUWE1, HYI, IAH1, IARS1, IARS2, ICAM1, ICE1, ICMT, ID1, ID2, IDH1, IDH3A, IDH3G, IDO1, IDS, IER3, IER3IP1, IFI16, IFI27, IFI35, IFI44, IFI6, IFIT1, IFIT2, IFIT3, IFIT5, IFITM1, IFT22, IFT43, IFT57, IGBP1, IGF2BP1, IGF2R, IK, IKBIP, IL10, IL13RA1, IL4R, IL6, IL6ST, ILF2, ILK, IMPACT, INF2, ING3, ING4, INO80E, INTS11, INTS4, INTS6, IPO7, IPO8, IQGAP1, IRAK3, IRF1, IRF2BPL, IRF7, IRF9, ISCU, ISG15, IST1, ISY1, ISY1-RAB43, ITCH, ITFG1, ITGAV, ITGB1, ITGB1BP1, ITGB5, ITM2B, ITM2C, JAGN1, JAK1, JAM3, JKAMP, JMJD8, JUNB, KARS1, KAT7, KATNB1, KCTD10, KCTD13, KCTD20, KCTD3, KDELR1, KDELR2, KDELR3, KDM4A, KDSR, KHDRBS1, KIAA0319L, KIAA1217, KIAA2013, KIDINS220, KIF1C, KIF5B, KIFAP3, KIFBP, KIRREL1, KLC1, KLHDC2, KLHL24, KLHL5, KPNA3, KRABD4, KRR1, KTN1, KXD1, KYAT3, LACC1, LAMA4, LAMB1, LAMC1, LAMP1, LAMP2, LAMTOR3, LAP3, LAPTM4A, LARP4B, LARP6, LARP7, LARS1, LASP1, LAYN, LDHA, LDHB, LEPR, LEPROT, LGALS3BP, LGALS8, LILRB4, LIMA1, LIMD1, LIMS1, LIN7C, LIX1L, LLPH, LMAN1, LMAN2, LMF2, LONP2, LOX, LPCAT2, LRCH3, LRIF1, LRIG1, LRP10, LRPAP1, LRPPRC, LRRC17, LRRC28, LRRC41, LRRC59, LRRFIP1, LRRFIP2, LSM1, LSM12, LSM14A, LSM3, LSM4, LSM6, LSS, LTA4H, LTN1, LUC7L3, LURAP1L, LUZP1, LXN, LY6E, LYN, LYRM2, LYSMD3, LZTFL1, M6PR, MACROH2A1, MAGED1, MAGED2, MALSU1, MAML2, MAN2A1, MAN2B1, MAN2B2, MANBAL, MAP1B, MAP1LC3B, MAP3K13, MAP3K7, MAP4, MAP4K3, MAP4K4, MAPK14, MAPK1IP1L, MAPK6, MAPK8, MAPKAP1, MAPKAPK2, MAPRE1, MAPRE2, MAPRE3, MARCKSL1, MARK3, MAST2, MAT2A, MAT2B, MATR3, MBD2, MCFD2, MCL1, MCM6, MCOLN1, MCRS1, MDK, MDM2, MEA1, MED10, MED11, MED28, MED6, MEF2B, MEMO1, MEOX1, MESD, METAP2, METTL15, METTL26, METTL3, METTL5, METTL9, MFAP1, MFAP2, MFN1, MFSD1, MFSD2A, MGAT1, MGAT2, MGRN1, MGST1, MIA3, MICA, MICAL2, MICU1, MICU2, MIER1, MIMS2, MINDY3, MKKS, MKNK2, MKRN1, MKRN2, MLEC, MLF2, MLLT11, MLX, MMAB, MMGT1, MMP14, MMP2, MMP3, MMUT, MNDA, MOB1A, MOB4, MORC3, MORF4L1, MORF4L2, MORN2, MOSPD1, MPC1, MPC2, MPDU1, MPEG1, MPHOSPH10, MPHOSPH6, MPV17, MPZL1, MRM3, MRPL15, MRPL3, MRPL37, MRPL38, MRPL4, MRPL40, MRPL50, MRPL53, MRPS10, MRPS14, MRPS18C, MRPS21, MRPS27, MRPS31, MRPS34, MRPS6, MSH6, MSMO1, MT1A, MTAP, MTCH1, MTCH2, MTG1, MTIF2, MTMR14, MTMR6, MTREX, MTRF1L, MXD4, MXRA8, MYADM, MYCT1, MYH9, MYL12A, MYL12B, MYL6, MYL9, MYLK, MYO1B, MYO1C, MYOF, NAA15, NAA25, NABP1, NACA, NAPA, NARS1, NASP, NAV3, NBL1, NBR1, NCAPD2, NCBP1, NCBP2, NCEH1, NCKAP1, NCOA3, NCSTN, NDEL1, NDFIP1, NDST1, NDUFA10, NDUFA11, NDUFA12, NDUFA6, NDUFAB1, NDUFAF7, NDUFB1, NDUFB2, NDUFB3, NDUFB5, NDUFS1, NDUFS5, NDUFS8, NDUFV1, NECAP1, NECAP2, NECTIN2, NEK7, NELFCD, NELFE, NET1, NFE2L1, NFE2L2, NFIX, NFKB1, NFKB2, NFKBIA, NFKBIB, NFKBIE, NFX1, NHERF2, NIBAN2, NIPA2, NIPBL, NIPSNAP1, NKAPD1, NKIRAS2, NLK, NME1, NME1-NME2, NME2, NME4, NMT1, NOC2L, NOC4L, NOCT, NOL11, NOL7, NOLC1, NONO, NOP58, NOSIP, NPAS2, NPC2, NPLOC4, NPTN, NR1H2, NR2F2, NR2F6, NRAS, NRBF2, NRBP1, NRP2, NSA2, NSFL1C, NSMF, NSUN2, NT5C3B, NT5E, NTM, NUCB1, NUCB2, NUCLEOLIN, NUDC, NUDCD2, NUDCD3, NUDT3, NUDT5, NUFIP2, NUMA1, NUMB, NUP107, NUP153, NUP98, NUTF2, NXF1, OAF, OAS3, OAT, OCIAD1, ODF2L, OGA, OGFOD1, OLFML3, OPA1, OPTN, ORC3, ORMDL1, ORMDL3, OS9, OSBPL9, OSER1, OSGIN2, OSMR, OSR1, OSTC, OSTF1, OSTM1, OTUB1, OVCA2, P3H1, P4HA1, P4HA2, P4HB, PA2G4, PABIR1, PABPC1, PABPC4, PABPN1, PAFAH1B2, PAICS, PAIP1, PAIP2, PAK2, PAK4, PAM16, PAPOLA, PAPOLG, PAPSS1, PARK7, PARL, PARP12, PARP3, PARVA, PBDC1, PBRM1, PBXIP1, PCBD1, PCBP1, PCBP2, PCDHGC3, PCGF2, PCM1, PCMT1, PCNP, PCNX4, PCYOX1, PDAP1, PDCD4, PDCD5, PDCD6, PDCD6IP, PDE12, PDGFRA, PDHA1, PDIA3, PDIA4, PDIA5, PDIA6, PDLIM5, PDRG1, PDXK, PDZD11, PEA15, PEX2, PFDN1, PFDN2, PFKFB3, PFN1, PFN2, PGAP6, PGD, PGK1, PGM3, PGRMC1, PGRMC2, PHACTR2, PHAX, PHC2, PHF11, PHF20, PHF5A, PHKB, PHKG2, PHLDA1, PI4KB, PIAS3, PIAS4, PICALM, PIEZO1, PIGF, PIGO, PIGY, PIK3C2A, PIK3C3, PIN1, PINK1, PIP4K2C, PIP5K1A, PITHD1, PITPNA, PITRM1, PKN2, PLAT, PLAU, PLAUR, PLCB3, PLCG1, PLD3, PLEK, PLEKHA1, PLIN2, PLK2, PLP2, PLPP4, PLPPR2, PLRG1, PLS3, PLSCR1, PLTP, PML, PMM2, PMPCB, PNKD, PNN, PNO1, PNPT1, PNRC1, POFUT1, POGLUT1, POLR1C, POLR2C, POLR2E, POLR2K, POLR2M, POMGNT1, POMP, POSTN, POU2F2, PPDPF, PPFIBP1, PPHLN1, PPIA, PPIB, PPIC, PPID, PPIE, PPIH, PPIL1, PPIL2, PPIL4, PPIP5K2, PPM1G, PPME1, PPP1CB, PPP1R10, PPP1R11, PPP1R18, PPP1R2, PPP1R37, PPP1R7, PPP2CA, PPP2R2A, PPP2R5D, PPP2R5E, PPP3CA, PPP3CB, PPP3R1, PPP4R2, PPP5C, PPP6R3, PQBP1, PRAF2, PRCC, PRCP, PRDM1, PRDX2, PRDX3, PRELID1, PRELID3B, PREPL, PRKAA1, PRKAG1, PRKAR1A, PRKCD, PRKD2, PRKRA, PRMT1, PRMT5, PRNP, PRP4K, PRPF18, PRPF3, PRPF31, PRPF40A, PRPF6, PRRC1, PRRC2C, PRRX1, PRSS23, PSEN1, PSMA3, PSMA4, PSMA6, PSMA7, PSMB2, PSMB7, PSMC2, PSMC6, PSMD1, PSMD10, PSMD11, PSMD12, PSMD13, PSMD14, PSMD2, PSMD5, PSMD6, PSMD7, PSMD8, PSME2, PSME3, PSMF1, PSMG1, PSMG2, PTBP1, PTEN, PTGES2, PTMS, PTN, PTOV1, PTP4A1, PTP4A2, PTPMT1, PTPN1, PTPN11, PTPN14, PTPRA, PTRH2, PTS, PTTG1, PTTG1IP, PTX3, PUF60, PUM3, PWP1, PXDN, PYCARD, PYGB, QRICH1, RAB10, RAB11A, RAB11B, RAB12, RAB13, RAB14, RAB18, RAB1A, RAB1B, RAB21, RAB2A, RAB31, RAB3B, RAB3GAP1, RAB4A, RAB5B, RAB5C, RAB7A, RAB8A, RAB8B, RABEP1, RACK1, RAD23A, RAD23B, RAD51C, RAI14, RALA, RALGAPB, RAMAC, RAN, RANBP3, RAP2B, RARS1, RARS2, RASA2, RB1CC1, RBBP4, RBBP7, RBCK1, RBM12, RBM17, RBM18, RBM19, RBM22, RBM25, RBM3, RBM33, RBP4, RCN1, RCN2, RDX, RECQL, RELA, REXO2, RFC1, RFK, RGL2, RGS1, RGS12, RGS2, RGS4, RHOA, RIGI, RIMOC1, RINT1, RIPK2, RIPOR1, RLIG1, RNF103-CHMP3, RNF11, RNF113A, RNF114, RNF115, RNF13, RNF130, RNF14, RNF185, RNF187, RNF20, RNF216, RNF220, RNF25, RNF4, RNF7, RNPEP, RO60, RPAIN, RPF1, RPF2, RPL10, RPL15, RPL18, RPL18A, RPL19, RPL22, RPL26, RPL29, RPL36AL, RPL5, RPL6, RPL7A, RPN1, RPN2, RPP14, RPP21, RPS15A, RPS19, RPS23, RPS3A, RPS4X, RPUSD3, RPUSD4, RRAS, RRBP1, RRM1, RSAD2, RSL1D1, RSL24D1, RSPRY1, RSU1, RTCA, RTCB, RTF2, RTL8B, RTL8C, RTN3, RTN4, RTRAF, RUVBL1, RWDD4, S100A11, S100A16, S100A8, SACS, SAE1, SAFB, SAFB2, SAMD4B, SAMD9L, SAMTOR, SAP18, SAR1A, SAR1B, SASH1, SAT1, SC5D, SCAMP4, SCARB2, SCCPDH, SCFD1, SCG5, SCLY, SCO1, SCOC, SCRIB, SCRN3, SCYL1, SCYL2, SDAD1, SDCBP, SDF2, SDF4, SDHAF2, SDHAF3, SDHC, SDHD, SDSL, SEC11A, SEC11C, SEC13, SEC14L1, SEC16A, SEC22B, SEC23A, SEC23B, SEC23IP, SEC24A, SEC24B, SEC24C, SEC24D, SEC31A, SEC61A1, SEC62, SECISBP2L, SEL1L, SELENOS, SENP6, SEPHS2, SERBP1, SERINC1, SERINC3, SERP1, SERPINB2, SERPINE2, SET, SETD7, SF3A1, SF3A3, SF3B1, SF3B2, SF3B3, SF3B4, SF3B6, SFT2D1, SFT2D3, SGCE, SGSM2, SGSM3, SH2B1, SH3BGRL, SH3BGRL3, SH3GL1, SH3GLB1, SH3PXD2A, SHARPIN, SHC1, SHFL, SHISA4, SHKBP1, SHQ1, SIAE, SIK2, SIM2, SIN3B, SIRT1, SKA2, SKIC8, SKP1, SLC10A7, SLC12A2, SLC16A3, SLC1A3, SLC1A5, SLC25A26, SLC25A4, SLC25A46, SLC25A51, SLC30A5, SLC30A7, SLC30A9, SLC31A1, SLC35A3, SLC35A5, SLC35C1, SLC35F6, SLC35H1, SLC38A6, SLC39A13, SLC39A14, SLC39A6, SLC39A9, SLC43A2, SLC44A2, SLC50A1, SLC52A2, SLC5A3, SLC66A2, SLC6A8, SLC7A11, SLC9D1, SLU7, SMAD3, SMAD4, SMAD5, SMARCA1, SMARCA5, SMARCB1, SMARCC1, SMARCD2, SMCHD1, SMG5, SMIM14, SMIM15, SMIM19, SMIM29, SMIM7, SMNDC1, SMPD1, SMPD4, SMS, SMU1, SNAP23, SNAPC3, SNF8, SNRNP200, SNRNP27, SNRNP40, SNRNP70, SNRPB2, SNRPD1, SNRPE, SNTB2, SNU13, SNX1, SNX10, SNX14, SNX18, SNX2, SNX24, SNX3, SNX4, SNX6, SNX7, SNX9, SOCS4, SOD2, SON, SORBS3, SOX4, SP100, SP110, SP140L, SPAG16, SPAG7, SPAG9, SPARC, SPART, SPCS1, SPDL1, SPG21, SPIDR, SPOP, SPOUT1, SPR, SPTAN1, SPTBN1, SPTSSA, SQOR, SRD5A3, SREK1, SRGN, SRI, SRM, SRP14, SRP19, SRP54, SRP72, SRP9, SRPK1, SRPK2, SRPRA, SRPRB, SRPX2, SRRD, SRRM2, SRRT, SRSF1, SRSF3, SRSF5, SRSF9, SS18, SSB, SSBP1, SSR1, SSR2, SSR3, ST13, STAM2, STARD3NL, STARD7, STAT1, STAT2, STAT6, STC1, STK17A, STK17B, STK25, STK38, STK38L, STMN1, STMP1, STN1, STOML2, STRADA, STRAP, STRN3, STT3A, STT3B, STX12, STX6, STX8, SUB1, SUGT1, SULF1, SUMF2, SUMO1, SUMO3, SUPT20H, SUPT6H, SUPT7L, SURF4, SWAP70, SYAP1, SYCP2L, SYF2, SYMPK, SYNRG, SYS1, TAF12, TAF13, TAF7, TAF8, TAF9, TAGLN2, TAP1, TAPBP, TAPBPL, TARDBP, TARS1, TATDN1, TAX1BP1, TAX1BP3, TBC1D15, TBC1D22A, TBC1D23, TBC1D2B, TBC1D5, TBC1D9B, TBCA, TCEA2, TCEAL4, TCEAL9, TCF12, TCF3, TCP1, TCTA, TCTN1, TERF1, TERF2IP, TES, TFAM, TFB1M, TFDP1, TFE3, TFG, TGFB1, TGFB1I1, TGOLN2, THG1L, THOC1, THOC2, THOC5, THOC7, THRAP3, THUMPD3, THY1, TIAL1, TIGAR, TIMM10B, TIMM13, TIMM17A, TIMM22, TIMM8A, TIMMDC1, TIMP1, TIMP2, TIMP3, TIPARP, TIPRL, TKT, TLN1, TLR4, TM2D3, TM4SF1, TM9SF2, TM9SF3, TM9SF4, TMBIM4, TMBIM6, TMCO1, TMED10, TMED2, TMED4, TMED5, TMED7, TMED7-TICAM2, TMEM106A, TMEM106B, TMEM109, TMEM11, TMEM123, TMEM127, TMEM128, TMEM131, TMEM132A, TMEM14A, TMEM14B, TMEM14C, TMEM150A, TMEM158, TMEM161A, TMEM165, TMEM167A, TMEM179B, TMEM184B, TMEM203, TMEM214, TMEM245, TMEM248, TMEM259, TMEM263, TMEM33, TMEM41B, TMEM50A, TMEM59, TMEM87A, TMEM87B, TMEM98, TMEM9B, TMOD3, TMSB10, TMUB1, TMX1, TMX3, TMX4, TNC, TNFAIP1, TNFAIP2, TNFAIP3, TNFRSF10B, TNFRSF11B, TNFRSF1B, TNFRSF21, TNFSF10, TNFSF13B, TNFSF9, TNIP1, TNIP3, TNKS, TNKS2, TNPO3, TOB1, TOM1, TOMM34, TOMM5, TOMM6, TOP2B, TOR1AIP2, TOR1B, TOR4A, TOX4, TP53BP1, TP53INP2, TPCN1, TPGS2, TPM1, TPM3, TPM4, TPP1, TPRG1L, TPST1, TPT1, TRA2B, TRADD, TRAF3, TRAM1, TRAM2, TRAPPC1, TRAPPC2, TRAPPC4, TRAPPC6B, TRAPPC8, TRIM22, TRIM25, TRIM26, TRIP11, TRIP6, TRIR, TRIT1, TRMT10C, TRPC4AP, TRPM7, TRPT1, TRUB2, TSC2, TSC22D1, TSC22D4, TSG101, TSLIG2, TSLIG3A, TSLIG3B, TSNAX, TSPAN13, TSPAN3, TSPAN4, TSPAN5, TSPAN6, TSPYL1, TSPYL2, TSR1, TTC1, TTC17, TTC3, TTC4, TTLL5, TUBA1A, TUBA1C, TUBB, TUBB2A, TUSC3, TWF1, TWIST1, TWIST2, TWSG1, TXNDC17, TXNDC5, TXNDC9, TXNL1, U2AF1, U2AF2, UAP1, UBA2, UBA3, UBA6, UBALD1, UBALD2, UBC, UBE2D1, UBE2D2, UBE2D3, UBE2E2, UBE2E3, UBE2F, UBE2G2, UBE2H, UBE2I, UBE2J1, UBE2K, UBE2L3, UBE2N, UBE2R2, UBE2S, UBE2V2, UBE2Z, UBE3B, UBE3C, UBE4A, UBFD1, UBL7, UBOX5, UBQLN1, UBQLN2, UBR1, UBR2, UBXN2A, UBXN4, UBXN7, UCHL3, UFC1, UFD1, UFM1, UGCG, UGDH, UGGT1, UHMK1, UMPS, UNC50, UNC93B1, UQCR10, URI1, URM1, USB1, USE1, USO1, USP10, USP11, USP14, USP15, USP16, USP18, USP22, USP33, USP5, USP7, USP8, UST, UTP18, UTP3, UTP4, UTP6, UXS1, VAMP2, VAMP3, VAMP4, VAPA, VASN, VBP1, VCAN, VCL, VDAC2, VDAC3, VKORC1, VMA21, VMP1, VPS25, VPS26B, VPS29, VPS35, VPS35L, VPS37A, VPS39, VPS41, VPS72, VTA1, VTI1A, VTI1B, WARS1, WASHC3, WASHC4, WASHC5, WBP1, WDFY1, WDR1, WDR11, WDR26, WDR3, WDR36, WDR43, WDR44, WDR45, WDR46, WDR48, WDR5, WDR73, WDR75, WHR1, WIPI1, WIPI2, WLS, WNT5A, WRNIP1, WSB2, WTAP, XBP1, XIAP, XPNPEP1, XPNPEP3, XPO6, XRCC5, XRCC6, XRN2, XYLT2, YARS1, YBX3, YES1, YIF1A, YIPF1, YIPF4, YIPF5, YIPF6, YKT6, YME1L1, YPEL3, YPEL5, YTHDC2, YTHDF1, YTHDF2, YWHAB, YWHAE, YWHAG, YWHAH, YWHAQ, YWHAZ, ZBED11, ZBTB38, ZC3H12A, ZC3H15, ZC3H18, ZC3H4, ZCCHC7, ZCRB1, ZDHHC12, ZDHHC16, ZDHHC9, ZEB1, ZFAND3, ZFAND5, ZFP36, ZFP36L1, ZFP36L2, ZFPL1, ZMAT3, ZMAT5, ZNF134, ZNF207, ZNF33A, ZNF358, ZNF410, ZNF503, ZNF511, ZNF518B, ZNF580, ZNF664, ZNF7, ZNF706, ZNF75A, ZNF787, ZNFX1, ZNHIT3, ZNRD2, ZPR1, ZRANB2, ZYX
Column: 41598_2018_30702_MOESM4_ESM.xlsx-tf_gene-Target_Gene
Caption: Suppl Table 3A-MARA clusters FGF2

Paper: PMC6120868 (part 1 of 2)
